Paper: PMC8169605
Source: Rummagene, which extracts columns of genes from supplementary tables. Genes are given as human symbols even where the study used another organism, and not in the table's order.

Column: v1.xml-Table_1-Gene
Genes (9): FABP1, FABP2, FABP3, FABP4, FABP5, FABP6, FABP7, FABP9, PMP2

Column: v1.xml-Table_1-Protein
Genes (7): FABP1, FABP2, FABP3, FABP4, FABP5, FABP7, FABP9
